Paper: PMC12390465
Source: Rummagene, which extracts columns of genes from supplementary tables. Genes are given as human symbols even where the study used another organism, and not in the table's order.

Column: viruses-17-01032.nxml-Table_1-Sample
Genes (5): C3 MSH5 ARHGEF15 PLEKHM1 ATP5PF
